Source: Rummagene, which extracts columns of genes from supplementary tables. Genes are given as human symbols even where the study used another organism, and not in the table's order.

Genes (17): CPT1A, HMGCS2, ALDH9A1, SLC22A5, ATP5F1B, ACOX1, ACADM, PPIA, BBOX1, RPL12, ACTB, TMLHE, CD36, SDHA, RPS9, SLC27A1, PPARA
Column: 1746-6148-8-28.nxml--Gene
Caption: at -80°C until use. To estimate RNA concentration and purity, the optical density at **2**  Characteristics and performance data of the primers used for reference gene-stability measure M and quantitative real-time PCR analysisReference genesACTBSDHAATP5BRPS9PPIARPL12Target genesACADMACOX1ALDH9A1BBOX1CD36CPT1AHMGCS2PPARASLC22A5SLC27A1TMLHE

Paper: PMC3361467
